Source: Rummagene, which extracts columns of genes from supplementary tables. Genes are given as human symbols even where the study used another organism, and not in the table's order.

Genes (174): EREG, APCDD1L, DENND4C, LAMP2, SLC9B1, NIPSNAP3A, KDM4D, ENPP3, CMAS, TRIB3, FSTL3, ASNSD1, SLC28A3, LEMD2, RECQL, FOXD1, SHISA3, SUN1, OXR1, PRORP, KBTBD2, CAST, SNX11, TMED10, LRRIQ4, NUDT5, KCNK9, LPAR3, CHMP1B, IL20RB, ITPKA, TRIM6, SNCA, DNAH9, SRD5A2, EIF1AD, METRNL, PPP2R2B, SPATA31C1, FOXP2, CIMIP5, TAFA3, TPSG1, ANKRD34B, ATP6V1B2, CHADL, ACKR3, FAF1, ZBTB49, ADCY6, SLC18B1, MBP, B3GNT9, DNAAF5, RGS3, F3, MTMR6, PITX1, PANX2, M1AP, PDK4, PRKCZ, BFSP2, H3C1, H3C8, SYCP2L, KCNA3, TMEM39A, MPL, DAPL1, PPIAL4C, AKR1B1, GNPTAB, CARMIL3, FOXD2, ALS2, ARRDC3, ARHGAP1, PF4V1, TMEM243, S1PR3, TMSB15B, AP2A1, SLC49A4, B3GALT1, GDPD3, LRRC8D, NETO2, ESYT2, AMY2A, SLC13A5, DNAH11, FARP1, CD36, HOXB9, SERAC1, LSMEM2, SLC25A47, EIF4EBP2, TAF13, WDR45B, CFAP77, TRPC3, EXTL3, PCID2, SLC35D3, GFOD1, TLE1, FHDC1, ST3GAL4, TRMT61B, SATB2, HS6ST1, DNM2, BCAS2, ZNF320, CAMP, ASNS, MACROD1, EDNRA, HEBP1, NLGN4X, TMEM43, ZDHHC14, SPATA31G1, ANGPT2, PPP1R27, SRSF6, NTRK1, VWA3A, RNF208, TSPAN12, ENPP2, ART3, VSIG2, PKP4, TPGS1, TOMM70, TMEM156, LRP11, RASD2, NQO1, RPH3AL, ZSCAN5A, INPP5F, BAP1, ITGBL1, FGF5, RPGRIP1L, NSMCE4A, ZNF534, TDRD3, XCL1, MRPL44, TRPC1, PPIL2, C2CD2, B4GALT6, RPL39L, CYP19A1, MAPK14, APBA2, CHIT1, PIM3, ADAM21, ALAD, LRRC66, MGST1, CALML6, IGFBP2, SPTB, TXNIP, DGCR6, NEU1
Column: pcbi.1009956.s003.csv--MGC12982
Caption: the TCGA pan-cancer data. A complete list of the 191 genes is provided in **S3 Table**  The 191 metastasis predictive genes inferred by PLUS from TCGA pan-cancer data.(CSV)  Click here for additional data file

Paper: PMC8992993
